Paper: PMC7664124 (part 1 of 2)
Source: Rummagene, which extracts columns of genes from supplementary tables. Genes are given as human symbols even where the study used another organism, and not in the table's order.

Column: 159605_1_supp_570791_qdz667.xlsx-190906_CD45__NAT-T-Gene_names
Caption: Supplemental Data CD45+ NAT-Tumor Analysis
Genes (993): A2M, ABCD3, ABHD10, ABHD11, ABHD14B, ACAA1, ACAA2, ACADVL, ACAT1, ACLY, ACO2, ACOT13, ACOT7, ACOX1, ACSF2, ACSL1, ACSL4, ACTB, ACTG1, ACTL6A, ACTN1, ACTN4, ACTR1A, ACTR2, ACTR3, ADAM10, ADAR, ADD1, ADD3, ADH5, ADRM1, AFG3L2, AHCY, AHNAK, AHSG, AIF1, AIFM1, AIMP2, AK2, AKR1A1, AKR7A2, ALB, ALDH1A1, ALDH1B1, ALDH2, ALDH6A1, ALDH9A1, ALDOA, ALOX5, ALOX5AP, ALYREF, AMBP, AMPD3, ANK3, ANO10, ANPEP, ANXA1, ANXA11, ANXA3, ANXA4, ANXA5, ANXA6, ANXA7, AP1B1, AP1M1, AP2A1, AP2A2, AP2B1, AP2M1, APCS, APEX1, APMAP, APOA1, APOA4, APOBR, APOC3, APOD, APOE, APOH, APRT, ARCN1, ARHGAP1, ARHGAP30, ARHGDIA, ARHGDIB, ARL8B, ARPC1B, ARPC2, ARPC3, ARPC4, ARPC5, ARPC5L, ARRB1, ASAH1, ATL3, ATP2A2, ATP5F1A, ATP5F1B, ATP5F1C, ATP5F1D, ATP5IF1, ATP5MF, ATP5MG, ATP5PB, ATP5PD, ATP5PF, ATP5PO, ATP6V0A1, ATP6V0D1, ATP6V1A, ATP6V1B2, ATP6V1C1, ATP6V1D, ATP6V1E1, ATP6V1F, ATP6V1G1, ATP6V1H, AZU1, B2M, BANF1, BCAP31, BCAS2, BCLAF1, BLVRB, BPI, BST1, BUB3, C3, C4B, C5, C6, C7, C9, CA1, CA2, CALR, CAMK2G, CAND1, CANX, CAP1, CAPG, CAPNS1, CAPZA1, CAPZA2, CAPZB, CAT, CBR1, CBX3, CCAR1, CCAR2, CCDC47, CCT2, CCT3, CCT4, CCT5, CCT6A, CCT7, CCT8, CD163, CD48, CD59, CD63, CD74, CD9, CDC42, CES1, CFL1, CHMP1B, CHMP4B, CLC, CLIC1, CLIC4, CLINT1, CLPB, CLTC, CLU, CLYBL, CNDP2, CNN2, CNP, COASY, COL6A1, COL6A3, COLGALT1, COMT, COPA, COPB2, COPG1, CORO1A, CORO1B, CORO1C, COTL1, COX4I1, COX5A, COX5B, COX6B1, COX6C, COX7A2, COX7C, COXFA4, CP, CPNE3, CRIP1, CRYL1, CS, CSE1L, CSK, CSNK2A2, CSNK2B, CSRP1, CSTB, CTCF, CTSB, CTSC, CTSD, CTSG, CTSZ, CTTN, CUBN, CYB5R3, CYBB, CYC1, CYCS, DARS1, DBNL, DCTN3, DCXR, DDB1, DDOST, DDX1, DDX17, DDX23, DDX39A, DDX39B, DDX3X, DDX5, DECR1, DEFA3, DEK, DHRS7, DHX15, DHX9, DIAPH1, DKC1, DLAT, DLD, DLST, DNAJA1, DNAJA2, DNAJB11, DNAJC3, DNM2, DOCK8, DPM1, DPP4, DPYSL2, DRG1, DSTN, DTYMK, DYNC1H1, DYNC1LI2, DYNLL2, DYSF, ECH1, ECHS1, ECI1, ECM1, EEF1B2, EEF1D, EEF1E1, EEF1G, EEF2, EFHD2, EFTUD2, EHD1, EHD2, EHD4, EIF2AK2, EIF3A, EIF3E, EIF4A1, EIF4A3, EIF6, ELANE, ELAVL1, ELMO1, EMC8, ENO1, ENPP3, EPB41L1, EPB41L3, EPHX1, EPRS1, ERAP1, ERH, ERLIN2, ERO1A, ERP29, ERP44, ESD, ESYT1, ESYT2, ETFA, ETFB, ETFDH, ETHE1, EZR, F13A1, F2, F9, FBL, FCN1, FDXR, FERMT3, FGA, FGB, FGG, FH, FKBP1A, FKBP2, FLII, FLNA, FLNB, FLOT1, FLOT2, FN1, FSCN1, G6PD, GALM, GANAB, GAPDH, GATD3, GC, GCA, GCN1, GDI1, GDI2, GGH, GIMAP1, GIMAP4, GLB1, GLIPR2, GLUD1, GLYR1, GMFG, GNAI2, GNB1, GNB2, GNB4, GOT2, GPD2, GPI, GPX1, GPX4, GRHPR, GRN, GSN, GSTK1, GSTO1, GSTP1, GSTZ1, GYG1, H1-0, H1-10, H1-2, H1-3, H1-5, H2AC21, H2BC26, H3-3A, H3C1, H4C1, HABP2, HADH, HADHA, HADHB, HAGH, HBA1, HBB, HCFC1, HCK, HDAC1, HDAC2, HDGF, HDHD3, HDHD5, HEBP1, HEXA, HEXB, HGS, HIBADH, HIBCH, HINT1, HINT2, HK1, HLA-A, HLA-B, HLA-C, HLA-DPB1, HLA-DRA, HLA-DRB1, HMGB2, HMOX1, HNRNPA0, HNRNPA2B1, HNRNPA3, HNRNPAB, HNRNPD, HNRNPDL, HNRNPF, HNRNPH1, HNRNPH2, HNRNPH3, HNRNPK, HNRNPL, HNRNPM, HNRNPR, HNRNPU, HNRNPUL1, HNRNPUL2, HP1BP3, HPX, HSD17B10, HSD17B11, HSD17B12, HSD17B4, HSDL2, HSP90AA1, HSP90AB1, HSP90B1, HSPA4, HSPA5, HSPA8, HSPA9, HSPB1, HSPD1, HSPE1, HYOU1, IARS2, ICAM3, IDH1, IDH2, IDH3A, IDH3B, IDH3G, IFI16, IFI30, IGFBP3, IGL, ILF2, ILF3, ILK, IPO5, IQGAP1, IQGAP2, ISOC2, IST1, ITGAL, ITGAM, ITGB2, ITIH2, ITIH4, ITPR2, JCHAIN, KARS1, KCNAB2, KCTD12, KHDRBS1, KHSRP, KIF13B, KIF5B, KNG1, KPNB1, L2HGDH, LACTB2, LAMA5, LAMP1, LAMP2, LAMTOR1, LAMTOR2, LAMTOR3, LAMTOR5, LAP3, LASP1, LBP, LBR, LCN2, LCP1, LDHA, LDHB, LGALS1, LGALS3, LIMA1, LIMS1, LMNA, LMNB1, LMNB2, LPCAT2, LPP, LRP2, LRPPRC, LRRC59, LSM2, LSP1, LTA4H, LTF, LUC7L2, LYN, LYPLA1, LYPLAL1, LYZ, MACROD1, MACROH2A1, MAP4, MARCKS, MAT2A, MATR3, MCCC1, MCCC2, MDH1, MDH2, ME2, MIF, MLEC, MMP9, MNDA, MOGS, MPO, MSN, MSRA, MT-CO2, MTA2, MTARC2, MTHFD1, MTX1, MVP, MYDGF, MYH10, MYH11, MYH14, MYH9, MYL6, MYL9, MYO1C, MYO1G, MYOF, NACA, NAGK, NAMPT, NAP1L1, NAP1L4, NAPA, NARS1, NDRG1, NDUFA10, NDUFA12, NDUFA6, NDUFA9, NDUFAB1, NDUFAF2, NDUFB9, NDUFS1, NDUFS2, NDUFS3, NDUFS7, NDUFS8, NDUFV1, NDUFV2, NES, NID1, NIPSNAP3A, NIT2, NME1, NNT, NOLC1, NONO, NOP56, NOP58, NPC2, NPEPPS, NPM1, NRBP1, NSF, NUCB1, NUCLEOLIN, NUMA1, NUP160, NUP62, OCIAD1, OGDH, ORM1, OXSR1, P4HA1, P4HB, PA2G4, PABPC1, PABPN1, PACSIN2, PARK7, PARP1, PCBP1, PCBP2, PCCB, PCMT1, PCYOX1, PDCD6IP, PDHA1, PDHB, PDIA3, PDIA4, PDIA6, PDLIM1, PDS5B, PDXK, PEBP1, PFKL, PFKP, PFN1, PGAM1, PGD, PGK1, PGM2, PHB1, PHB2, PICALM, PKM, PLBD1, PLEC, PLEKHA7, PLG, PLPBP, PML, PNN, PNP, PNPO, POLR2B, POLR2C, POR, PPA1, PPA2, PPIA, PPIB, PPIF, PPIH, PPP1CA, PPP1CB, PPP1R12A, PPP2R1A, PRCP, PRDX1, PRDX2, PRDX3, PRDX5, PRDX6, PRKACA, PRKAG1, PRKAR1A, PRKAR2A, PRKCSH, PRKDC, PRP4K, PRPF19, PRPF8, PRPS1, PRSS57, PRTN3, PSAP, PSMA2, PSMA6, PSMA7, PSMB1, PSMB3, PSMC2, PSMC3, PSMC4, PSMC5, PSMC6, PSMD1, PSMD11, PSMD12, PSMD13, PSMD14, PSMD2, PSMD5, PSME1, PSME2, PSMF1, PTBP1, PTBP3, PTGES2, PTGES3, PTMA, PTPRC, PURA, PYCARD, PYGB, PYGL, QDPR, QKI, RAB10, RAB11FIP1, RAB14, RAB18, RAB1A, RAB1B, RAB21, RAB35, RAB3A, RAB5B, RAB5C, RAB7A, RAC2, RACK1, RAD50, RALY, RAN, RANBP2, RANGAP1, RAP1A, RARS1, RBBP4, RBBP7, RBM14, RBM15, RBM39, RBM8A, RBMX, RCN2, REEP5, RHOG, RNASE3, RNH1, RPL10, RPL10A, RPL11, RPL12, RPL13, RPL13A, RPL14, RPL15, RPL17, RPL18, RPL18A, RPL21, RPL22, RPL23, RPL24, RPL27A, RPL28, RPL3, RPL30, RPL32, RPL35, RPL35A, RPL4, RPL5, RPL6, RPL7, RPL7A, RPL8, RPL9, RPLP1, RPLP2, RPN1, RPN2, RPS10, RPS11, RPS12, RPS13, RPS14, RPS15A, RPS16, RPS17, RPS18, RPS19, RPS2, RPS23, RPS24, RPS27, RPS28, RPS3, RPS3A, RPS4X, RPS5, RPS6, RPS7, RPS8, RPS9, RSF1, RSU1, RTCB, RTN1, RTN3, RTN4, RTRAF, RUVBL1, RUVBL2, S100A1, S100A10, S100A11, S100A12, S100A4, S100A6, S100A8, S100A9, SACM1L, SAMHD1, SAMM50, SARDH, SART3, SCCPDH, SCFD1, SCP2, SDCBP, SDF2L1, SDHA, SDHB, SEC13, SEC22B, SEC31A, SELENOF, SEPTIN9, SERPINA1, SERPINB1, SERPINC1, SERPIND1, SERPINH1, SF3A1, SF3A3, SF3B1, SF3B3, SF3B4, SF3B6, SFN, SFPQ, SFXN1, SH3BGRL3, SHMT2, SKP1, SLC25A11, SLC25A24, SLC25A3, SLC25A5, SLC25A6, SLC27A2, SLC4A1, SLIRP, SMARCA5, SMC1A, SMC3, SND1, SNRNP200, SNRNP70, SNRPA1, SNRPD1, SNRPD2, SNRPD3, SNX5, SOD1, SOD2, SORD, SP100, SPCS2, SPCS3, SPTAN1, SPTB, SPTBN1, SPTLC2, SQOR, SRI, SRP14, SRP9, SRRT, SRSF1, SRSF2, SRSF3, SRSF4, SRSF7, SSB, SSBP1, SSR1, SSR4, SSRP1, STIM1, STOM, STOML2, STXBP2, SUB1, SUCLG1, SUN2, SUPT16H, SYK, SYNCRIP, SYNE2, TAF15, TAGLN, TAGLN2, TALDO1, TAP2, TAPBP, TARDBP, TCP1, TF, TGM2, THBS1, THRAP3, TIMM13, TIMM50, TKFC, TKT, TLN1, TM9SF3, TMED10, TMED2, TMED4, TMED5, TMED7, TMED9, TMOD3, TMPO, TMSB10, TMSB4X, TMX1, TOM1, TOP1, TOP2B, TOR1AIP1, TPI1, TPM4, TPP1, TPT1, TRA2A, TRA2B, TRIM25, TRIM28, TRPM6, TRRAP, TSN, TSPO, TTR, TUBA1B, TUBA1C, TUBA4A, TUBB, TUBB4B, TUBB8, TUFM, TXN, TXNDC12, TXNDC17, TXNL1, U2AF1, U2AF2, UBA1, UBE2I, UFL1, UGDH, UGGT1, UGP2, UQCRB, UQCRC1, UQCRC2, UQCRH, USP14, USP39, USP5, VAPA, VASP, VAT1, VCL, VCP, VDAC1, VDAC2, VDAC3, VIM, VPS13C, VPS29, VPS35, VTN, VWF, WARS1, WDR1, WDR5, XPNPEP1, XPO1, XRCC5, XRCC6, YWHAB, YWHAE, YWHAG, YWHAH, YWHAQ, YWHAZ

Column: 159605_1_supp_570795_qdztt8.xlsx-1_peptide_IDs-AARSD1
Caption: MaxQuant search results
Genes (673): AASDHPPT, ABCB7, ABCC4, ABCF3, ABRAXAS2, ACBD5, ACOT8, ACTR5, ADAM8, ADAMTS13, ADCK1, ADGRL4, ADIPOQ, AFAP1, AFAP1L1, AGA, AGFG2, AGTRAP, AGXT, AIDA, ALCAM, ALG11, ALG12, ALG13, ALG5, ALKBH5, ALOX12, ANGPTL3, ANO7, AP1S1, APOBEC3G, APP, AQP2, ARB2A, ARFGAP2, ARFGAP3, ARHGAP18, ARHGAP24, ARHGAP27, ARHGAP31, ARL11, ARL6IP1, ARL6IP4, ARMC5, ART4, ARVCF, ATG4A, ATG4B, ATP6V0C, AUP1, BABAM1, BABAM2, BAG1, BAK1, BAZ1A, BCAP29, BCR, BEX4, BLOC1S5, BNIP1, BOD1L1, BORCS5, BRCC3, BRI3BP, BRMS1, BSND, BTK, C12orf57, C17orf75, C1orf50, C2CD5, CACHD1, CADM1, CALCOCO2, CALHM6, CAMKK2, CARD19, CARM1, CASP10, CASP6, CASP7, CASP8, CCDC6, CCNL2, CCNY, CD101, CD2BP2, CD300LF, CD33, CD53, CD6, CD68, CD84, CD99, CDC26, CDC42SE2, CDH6, CDIN1, CEBPB, CELA1, CENPB, CEP128, CEP290, CEPT1, CERT1, CFAP210, CHCHD5, CHLSN, CHMP7, CHP2, CLCN7, CLCNKB, CLDN7, CLIP2, CLNS1A, CLPTM1, CLPTM1L, CLRN3, CMA1, CMIP, CMTM4, CMTM5, CMTR1, CNTLN, CNTRL, COA1, COA7, COG5, COL12A1, COMMD5, COMMD6, COMMD8, COPS7B, COQ3, COQ8B, COX11, COX20, COX7A1, COX7B, COX8A, CPA1, CPA4, CREG1, CRISPLD2, CRYBG3, CSTF1, CTPS1, CTSV, CUTC, CWC22, CWC27, CX3CL1, CYP24A1, CYP51A1, DAPK3, DCAF1, DCAF7, DCDC2, DCP1A, DDO, DDX49, DDX54, DDX55, DDX60, DENND2D, DENND3, DENND4C, DERL2, DERL3, DFFA, DNAJB12, DOK1, DPYD, DRAM2, DSN1, DUSP9, EAPP, ECE1, ECSIT, EIF2B1, EIF2B3, EIF4EBP2, ELAC2, ELOVL1, EMB, EMC10, EMG1, ENPP1, ENY2, ERCC3, ERCC5, ERG, ERGIC3, ETFRF1, ETV6, EVA1B, EXOC1, EXOSC1, EXOSC5, EXOSC9, FAAH2, FAM114A1, FAM169A, FAM184A, FAM3C, FAM91A1, FBLN5, FBXO2, FGD2, FGFR1OP2, FHIP2A, FHL5, FLAD1, FOXRED1, FTHL17, FTSJ3, FXYD2, GABPB1, GALNT7, GAPT, GDPD3, GET4, GFER, GFPT1, GID8, GIMAP7, GLIPR1, GNG11, GNG7, GNL3, GNPNAT1, GOLGA3, GOLGA7, GOLM1, GON7, GORASP1, GOSR1, GPATCH8, GPSM3, GRB10, GRB7, GRWD1, GTF3C2, GTF3C3, GUCY1A1, GUCY1B1, HACL1, HCCS, HDDC3, HPSE, HSDL1, HSPBP1, ICAM5, IDI1, IER3IP1, IFT25, IGF2BP3, IGFBP5, IKBKG, IL18, IL1RN, IMPA2, INPP4A, INTS1, INTS12, INTS5, INTS9, IPO4, IQSEC1, IRF2BP1, IRF2BPL, IRF8, ISCA1, ITGA4, IVNS1ABP, JADE2, JAGN1, JAKMIP1, JCAD, JMJD6, KATNAL2, KCNJ10, KIAA1671, KIF21A, KLHDC7A, KLK8, KRI1, KRTDAP, L3HYPDH, LAMA4, LDB3, LECT2, LENG8, LEO1, LMF2, LOX, LRCH3, LRRC8C, LRSAM1, LRWD1, LSM12, LSM14A, LSM5, LSM7, LSR, LTB4R, LTC4S, LY6G6F, LYRM1, LZIC, LZTFL1, MAK16, MAP4K4, MAP7D1, MAPK15, MAPK1IP1L, MAX, MBLAC2, MCF2L, MCM3, MCM3AP, MCM5, MCM6, MEAF6, MEAK7, MED1, MED17, MED4, METAP2, METTL14, MGME1, MGP, MGST2, MIER1, MIOS, MOCS2, MON2, MORC3, MOV10, MPC1, MPG, MRGBP, MRPL22, MRPL32, MRPL52, MRPL55, MRPL57, MRPS12, MRPS15, MRPS18A, MRPS18C, MRPS21, MRPS24, MS4A1, MS4A6A, MT-CO1, MT-CO3, MT-ND1, MT-ND2, MTFP1, MTHFD1L, MTPAP, MTRF1, MVD, MXRA5, MYH15, NADK, NAT10, NCBP2, NDC1, NDRG3, NDUFAF1, NDUFAF5, NDUFAF6, NDUFB2, NDUFC1, NEDD4, NEDD8, NELFB, NF1, NFYA, NHEJ1, NIFK, NISCH, NKIRAS2, NLRP6, NOL11, NOL6, NPC1, NR2F2, NRGN, NT5C3B, NUDCD2, NUDT3, NUP188, NUP42, OAS1, OBSCN, ODAD3, ODR4, OGN, ORC5, OSBPL2, OSGEP, OSTC, OTUD4, P2RX4, P2RY13, PACS1, PAF1, PAG1, PAIP1, PAK1IP1, PALM, PAM16, PARG, PARP10, PARP4, PAXX, PBX1, PCDH17, PCIF1, PDE6A, PDF, PDLIM3, PELO, PEX11B, PEX3, PFDN2, PFN3, PHAX, PHC2, PHC3, PHF1, PHKA1, PHKA2, PIGK, PIN4, PIR, PKD2, PLAC8, PLCD1, PLCL2, PLEKHA4, PLGRKT, PLP2, PNMA2, POC1A, POFUT2, POLG, POLR2D, POLR2L, PPP1R3D, PPP4R2, PPP6R1, PRDM15, PRUNE1, PRUNE2, PSD4, PSMG2, PSMG4, PTGIS, PTMS, PTPN23, PTRH2, PUM2, PYM1, RAB33B, RAD51AP2, RALGAPB, RANBP10, RAPGEF4, RARS2, RASSF1, RASSF5, RBKS, RBM12, RBM42, RBM7, RFLNB, RGL2, RGS1, RHEB, RIGI, RILP, RINT1, RNASEH2C, RNF14, ROGDI, ROMO1, RPE, RPF2, RPP30, RPP40, RPS6KA4, RRP1B, RTKN, RWDD1, S100A3, SACK1H, SARAF, SASH3, SCAF1, SCAMP3, SCAMP4, SCARB1, SCARF1, SCO2, SCOC, SDF2, SDHAF4, SDHD, SEC11C, SEC24A, SELENOO, SEPHS2, SEPTIN3, SERPINB2, SERPINE2, SFSWAP, SGSH, SHBG, SHC1, SHOC1, SHTN1, SIGLEC9, SIRT2, SLAIN1, SLC13A3, SLC17A3, SLC26A1, SLC27A1, SLC27A4, SLC2A2, SLC2A5, SLC2A9, SLC30A7, SLC30A9, SLC31A1, SLC35A5, SLC35F6, SLC36A1, SLC36A2, SLC39A14, SLC39A7, SLC39A9, SLC44A1, SLC45A4, SLC5A2, SLC67A1, SLC75A1, SLCO2B1, SLMAP, SMC5, SMIM20, SMNDC1, SMPD1, SNX29, SNX30, SP110, SPATA18, SPATA31F3, SPCS1, SPNS1, SPPL2A, SRPK1, SS18, SSR3, STAU1, STK17B, STPG2, STRN3, STX16, STX6, STXBP5, SUGP2, SYF2, SYNGR1, SYVN1, SZRD1, TAPBPL, TBC1D31, TBK1, TBL3, TCF20, TECPR2, TEFM, TERF2, THOC7, TIMM29, TIMMDC1, TMA16, TMCO1, TMEM123, TMEM167A, TMEM177, TMEM245, TMEM256, TMEM263, TMEM72, TNFRSF10C, TOE1, TOM1L1, TOMM34, TOMM7, TOR2A, TOR4A, TP53I11, TP53RK, TPMT, TRADD, TRAPPC11, TRAPPC4, TRIAP1, TRIM23, TRIM26, TRIM29, TRIP11, TRMT112, TSLIG1, TSPAN1, TSPAN31, TSPAN4, TSPAN7, TSPAN8, TSPYL2, TXLNA, TXNIP, TXNL4A, TYROBP, UBE2H, UBE3A, UBL4A, UBXN7, UGT2A1, UPF2, UQCC1, UQCR11, URB1, USP10, UTS2, VBP1, VKORC1, VKORC1L1, VPS13A, VPS33B, VPS37B, VPS51, VSTM1, WAPL, WDR3, WDR37, WDR59, WDR74, WDR81, WNK1, XPO4, XPOT, XRCC4, XTBD1, YPEL5, ZC3H11A, ZC3HAV1L, ZC3HC1, ZDHHC3, ZEB2, ZFP36L1, ZMAT2, ZNF148, ZNF687, ZNF787, ZNF830, ZW10

Column: 159605_1_supp_570795_qdztt8.xlsx-Sheet2-AARSD1
Caption: MaxQuant search results
Genes (168): AASDHPPT, ABCB7, ABCC4, ABCF3, ACBD5, ACOT8, ACTR5, ADAM8, ADAMTS13, ADCK1, ADIPOQ, AFAP1, AFAP1L1, AGA, AGFG2, AGTRAP, AGXT, AIDA, ALCAM, ALG11, ALG12, ALG13, ALG5, ALKBH5, ALOX12, ANGPTL3, ANO7, AP1S1, APOBEC3G, APP, AQP2, ARFGAP2, ARFGAP3, ARHGAP18, ARHGAP24, ARHGAP27, ARHGAP31, ARL11, ARL6IP1, ARL6IP4, ARMC5, ART4, ARVCF, ATG4A, ATG4B, ATP6V0C, AUP1, BABAM1, BAG1, BAK1, BAZ1A, BCAP29, BCR, BEX4, BLOC1S5, COQ8B, DCAF1, MCM6, MEAF6, MED1, MED17, MED4, METAP2, METTL14, MGME1, MGP, MGST2, MIER1, MIOS, MOCS2, MON2, MORC3, MOV10, MPC1, MPG, MRGBP, MRPL22, MRPL32, MRPL52, MRPL55, MRPL57, MRPS12, MRPS15, MRPS18A, MRPS18C, MRPS21, MRPS24, MS4A1, MS4A6A, MT-CO1, MT-CO3, MT-ND1, MT-ND2, MTFP1, MTHFD1L, MTPAP, MTRF1, MVD, MXRA5, MYH15, NADK, NAT10, NCBP2, NDC1, NDRG3, NDUFAF1, NDUFAF5, NDUFAF6, NDUFB2, NDUFC1, NEDD4, PYM1, SLC75A1, TP53I11, TP53RK, TPMT, TRADD, TRAPPC11, TRAPPC4, TRIAP1, TRIM23, TRIM26, TRIM29, TRIP11, TRMT112, TSLIG1, TSPAN1, TSPAN31, TSPAN4, TSPAN7, TSPAN8, TSPYL2, TXLNA, TXNIP, TXNL4A, TYROBP, UBE2H, UBE3A, UBL4A, UBXN7, UGT2A1, UPF2, UQCC1, UQCR11, URB1, USP10, UTS2, VBP1, VKORC1, VKORC1L1, VPS13A, VPS33B, VPS37B, VPS51, VSTM1, WAPL, WDR3, WDR37, WDR59, WDR74, WDR81, WNK1, XPO4, XPOT, XRCC4, YPEL5, ZC3H11A, ZC3HAV1L

Column: 159605_1_supp_570795_qdztt8.xlsx-Sheet2-BNIP1
Caption: MaxQuant search results
Genes (121): BABAM2, BOD1L1, BRCC3, BRI3BP, BRMS1, BSND, BTK, C12orf57, C17orf75, C1orf50, C2CD5, CACHD1, CADM1, CALCOCO2, CAMKK2, CARD19, CARM1, CASP10, CASP6, CASP7, CASP8, CCDC6, CCNL2, CCNY, CD101, CD2BP2, CD300LF, CD33, CD53, CD6, CD68, CD84, CD99, CDC26, CDC42SE2, CDH6, CDIN1, CEBPB, CELA1, CENPB, CEP128, CEP290, CEPT1, CFAP210, CHCHD5, CHLSN, CHMP7, CHP2, GON7, NEDD8, NELFB, NF1, NFYA, NHEJ1, NIFK, NISCH, NKIRAS2, NLRP6, NOL11, NOL6, NPC1, NR2F2, NRGN, NT5C3B, NUDCD2, NUDT3, NUP188, NUP42, OAS1, OBSCN, ODAD3, ODR4, OGN, ORC5, OSBPL2, OSGEP, OSTC, OTUD4, P2RX4, P2RY13, PACS1, PAF1, PAG1, PAIP1, PAK1IP1, PALM, PAM16, PARG, PARP10, PARP4, PAXX, PBX1, PCDH17, PCIF1, PDE6A, PDF, PDLIM3, PELO, PEX11B, PEX3, PFDN2, PFN3, PHAX, PHC2, PHC3, PHF1, PHKA1, PHKA2, SHOC1, TIMM29, XTBD1, ZC3HC1, ZDHHC3, ZEB2, ZFP36L1, ZMAT2, ZNF148, ZNF687, ZNF787, ZNF830, ZW10

Column: 159605_1_supp_570795_qdztt8.xlsx-Sheet2-CLCN7
Caption: MaxQuant search results
Genes (109): CERT1, CLCNKB, CLDN7, CLIP2, CLNS1A, CLPTM1, CLPTM1L, CLRN3, CMA1, CMIP, CMTM4, CMTM5, CMTR1, CNTLN, CNTRL, COA1, COA7, COG5, COL12A1, COMMD5, COMMD6, COMMD8, COPS7B, COQ3, COX11, COX20, COX7A1, COX7B, COX8A, CPA1, CPA4, CREG1, CRISPLD2, CRYBG3, CSTF1, CTPS1, CTSV, CUTC, CWC22, CWC27, CX3CL1, CYP24A1, CYP51A1, DAPK3, DCAF7, DCDC2, DCP1A, DDO, DDX49, DDX54, DDX55, DDX60, DENND2D, DENND3, DENND4C, DERL2, PIGK, PIN4, PIR, PKD2, PLAC8, PLCD1, PLCL2, PLEKHA4, PLGRKT, PLP2, PNMA2, POC1A, POFUT2, POLG, POLR2D, POLR2L, PPP1R3D, PPP4R2, PPP6R1, PRDM15, PRUNE1, PRUNE2, PSD4, PSMG2, PSMG4, PTGIS, PTMS, PTPN23, PTRH2, PUM2, RAB33B, RAD51AP2, RALGAPB, RANBP10, RAPGEF4, RARS2, RASSF1, RASSF5, RBKS, RBM12, RBM42, RBM7, RGL2, RGS1, RHEB, RIGI, RILP, RINT1, RNASEH2C, RNF14, ROGDI, ROMO1, RPE

Column: 159605_1_supp_570795_qdztt8.xlsx-Sheet2-DERL3
Caption: MaxQuant search results
Genes (54): ABRAXAS2, ADGRL4, ARB2A, CALHM6, DFFA, DNAJB12, DOK1, DPYD, DRAM2, DSN1, DUSP9, EAPP, ECE1, ECSIT, EIF2B1, EIF2B3, EIF4EBP2, ELAC2, ELOVL1, EMB, EMC10, EMG1, ENPP1, ENY2, ERCC3, ERCC5, ERG, ERGIC3, ETV6, EVA1B, EXOC1, EXOSC1, EXOSC5, EXOSC9, FAAH2, FAM114A1, FAM169A, FAM184A, FAM3C, FAM91A1, FBLN5, FBXO2, FGD2, FGFR1OP2, FHIP2A, FHL5, FLAD1, FOXRED1, FTHL17, FTSJ3, FXYD2, RFLNB, SACK1H, SPATA31F3

Column: 159605_1_supp_570795_qdztt8.xlsx-Sheet2-GABPB1
Caption: MaxQuant search results
Genes (107): GALNT7, GAPT, GDPD3, GET4, GFER, GFPT1, GID8, GIMAP7, GLIPR1, GNG11, GNG7, GNL3, GNPNAT1, GOLGA3, GOLGA7, GOLM1, GORASP1, GOSR1, GPATCH8, GPSM3, GRB10, GRB7, GRWD1, GTF3C2, GTF3C3, GUCY1A1, GUCY1B1, HACL1, HCCS, HDDC3, HPSE, HSDL1, HSPBP1, ICAM5, IDI1, IER3IP1, IFT25, IGF2BP3, IGFBP5, IKBKG, IL18, IL1RN, IMPA2, INPP4A, INTS1, INTS12, INTS5, INTS9, IPO4, IQSEC1, IRF2BP1, RPF2, RPP30, RPP40, RPS6KA4, RRP1B, RTKN, RWDD1, S100A3, SARAF, SASH3, SCAF1, SCAMP3, SCAMP4, SCARB1, SCARF1, SCO2, SCOC, SDF2, SDHAF4, SDHD, SEC11C, SEC24A, SELENOO, SEPHS2, SEPTIN3, SERPINB2, SERPINE2, SFSWAP, SGSH, SHBG, SHC1, SIGLEC9, SIRT2, SLAIN1, SLC13A3, SLC17A3, SLC26A1, SLC27A1, SLC27A4, SLC2A2, SLC2A5, SLC2A9, SLC30A7, SLC30A9, SLC31A1, SLC35A5, SLC35F6, SLC36A1, SLC36A2, SLC39A14, SLC39A7, SLC39A9, SLC44A1, SLC45A4, SLC5A2, SLC67A1

Column: 159605_1_supp_570795_qdztt8.xlsx-Sheet2-IRF2BPL
Caption: MaxQuant search results
Genes (109): BORCS5, ETFRF1, IRF8, ISCA1, ITGA4, IVNS1ABP, JADE2, JAGN1, JAKMIP1, JCAD, JMJD6, KATNAL2, KCNJ10, KIAA1671, KIF21A, KLHDC7A, KLK8, KRI1, KRTDAP, L3HYPDH, LAMA4, LDB3, LECT2, LENG8, LEO1, LMF2, LOX, LRCH3, LRRC8C, LRSAM1, LRWD1, LSM12, LSM14A, LSM5, LSM7, LSR, LTB4R, LTC4S, LY6G6F, LYRM1, LZIC, LZTFL1, MAK16, MAP4K4, MAP7D1, MAPK15, MAPK1IP1L, MAX, MBLAC2, MCF2L, MCM3, MCM3AP, MCM5, MEAK7, SHTN1, SLCO2B1, SLMAP, SMC5, SMIM20, SMNDC1, SMPD1, SNX29, SNX30, SP110, SPATA18, SPCS1, SPNS1, SPPL2A, SRPK1, SS18, SSR3, STAU1, STK17B, STPG2, STRN3, STX16, STX6, STXBP5, SUGP2, SYF2, SYNGR1, SYVN1, SZRD1, TAPBPL, TBC1D31, TBK1, TBL3, TCF20, TECPR2, TEFM, TERF2, THOC7, TIMMDC1, TMA16, TMCO1, TMEM123, TMEM167A, TMEM177, TMEM245, TMEM256, TMEM263, TMEM72, TNFRSF10C, TOE1, TOM1L1, TOMM34, TOMM7, TOR2A, TOR4A

Column: 159605_1_supp_570795_qdztt8.xlsx-Sheet3-Gene_namesa
Caption: MaxQuant search results
Genes (1083): A1BG, AAAS, ABCB6, ABCC3, ABCD1, ABCF2, ABHD12, ABLIM3, ACADL, ACAP1, ACAP2, ACAT2, ACBD3, ACE, ACOX3, ACP5, ADA, ADA2, ADGRE2, ADGRE3, ADGRG3, ADH6, ADISSP, ADPGK, ADPRS, ADSL, ADSS1, AFG3L2, AFM, AGPAT1, AGT, AHCTF1, AHNAK2, AHSA1, AHSP, AIF1, AKAP13, AKAP8, AKAP8L, AKR1B10, ALDH3B1, ALOX5, ALOX5AP, ALPL, AMPD2, ANGPTL4, ANKRD22, ANKRD44, ANO10, ANO5, ANXA13, ANXA9, AOC1, AOX1, APAF1, APBB1IP, APEH, APOA2, APOB, APOBEC3C, APOBR, APOC1, APOF, APOL1, APOM, APPL1, APPL2, ARAP1, ARFGAP1, ARG1, ARG2, ARHGAP15, ARHGAP25, ARHGAP4, ARHGAP45, ARHGAP9, ARHGEF1, ARHGEF12, ARHGEF6, ARID1B, ARL15, ARRB2, ARSB, ASAP2, ASH2L, ASPA, ATAD3B, ATG3, ATM, ATP11A, ATP13A1, ATP1B3, ATP2A3, ATP5MK, ATP6AP1, ATP6AP2, ATP6V1C2, ATP6V1G3, ATP8A1, AZU1, B4GALT1, BAG2, BASP1, BAX, BAZ1B, BCL2, BID, BIN2, BLOC1S1, BLOC1S2, BLOC1S4, BMP2K, BOLA2, BOLA3, BOP1, BPGM, BPI, BRIX1, BST1, C1QA, C1QB, C1QC, C1R, C1RL, C1S, C4BPB, C5AR1, C5orf24, C6, C8A, C8G, CA3, CA9, CACNA2D1, CALCRL, CAMK1, CAMP, CAP2, CARS1, CASP1, CAV2, CBFB, CBL, CCDC50, CCDC88B, CCDC90B, CCL18, CCL20, CD14, CD177, CD180, CD2, CD200, CD247, CD300A, CD36, CD3E, CD3G, CD4, CD44, CD47, CD48, CD5, CD55, CD58, CD5L, CD93, CD99L2, CDC40, CDC42BPA, CDC42EP1, CDC42EP4, CDC50A, CDC73, CDH5, CDIPT, CDK13, CDK15, CDK18, CDK5, CDK9, CDS2, CDV3, CEACAM1, CEACAM5, CEACAM6, CEACAM8, CELF2, CERS2, CETN2, CFB, CFD, CFHR2, CFHR5, CFP, CGGBP1, CHAD, CHCHD1, CHI3L1, CHIT1, CHMP2B, CHMP4A, CHORDC1, CHTOP, CIAO1, CIC, CLC, CLEC12A, CLN5, CLN6, CLTRN, CNDP1, CNPY4, CNRIP1, COA3, COA5, COA6, COL18A1, COL1A1, COL4A2, COL4A3, COL4A5, COL8A1, COMMD1, COMMD7, COMTD1, COQ7, CORO1A, COXFA4L2, COXFA4L3, CPB2, CPN2, CPNE1, CPSF3, CPSF4, CR1, CRELD2, CRISP3, CRLF3, CST3, CSTA, CSTF3, CTBS, CTCFL, CTR9, CTSS, CUL1, CUL2, CUX1, CWC15, CXCL5, CXCL8, CXCR2, CYBA, CYBB, CYBC1, CYP17A1, CYP20A1, CYP4F2, CYP4F3, CYP4F8, DAD1, DAGLB, DCD, DCHS2, DCTN5, DDI2, DDX24, DDX41, DEF6, DEFA4, DEFB1, DENR, DERL1, DGKA, DHODH, DHRS11, DHRS7B, DHX38, DHX8, DIDO1, DIMT1, DMAC2L, DMAP1, DNAJA4, DNAJB4, DNAJC11, DNAJC19, DNAJC9, DNASE2, DOCK10, DOCK11, DOCK2, DOCK4, DOCK5, DOCK7, DOK2, DOK3, DPF2, DPP9, DPT, DSG2, DTD1, DTX3L, EARS2, EBNA1BP2, EBP, ECPAS, EDC4, EDF1, EEFSEC, EFEMP1, EFR3A, EGFR, EHBP1L1, EIF2B2, EIPR1, ELMO1, ELMO2, ELMOD2, EMC3, EMILIN1, EML3, ENDOG, ENG, ENPP4, ENSA, ENTPD1, EOGT, EPB42, EPX, ERBIN, ERGIC1, ERMP1, EVI2B, EVL, EXOSC10, EXOSC2, F10, F12, F13A1, F13B, F5, F9, FABP5, FADD, FAM114A2, FAS, FASN, FASTKD2, FAU, FBXO7, FCER1G, FCGR2A, FCGR3A, FCGR3B, FCGRT, FCN1, FCN3, FCSK, FDX2, FEN1, FERMT3, FES, FETUB, FGD3, FGL2, FGR, FHL3, FKBP10, FKBP15, FKBP5, FKBP7, FMNL1, FNBP1, FOLR2, FOS, FOSB, FOXK1, FREM2, FRG1, FTH1, FTO, FUNDC2, FYB1, GABARAPL2, GABPA, GAL3ST1, GALE, GALNT2, GALT, GAPVD1, GATAD2A, GATAD2B, GATD1, GBP1, GCA, GCLC, GCLM, GGCT, GIMAP5, GJA1, GLIPR2, GLTP, GLYCTK, GMIP, GMPPA, GMPPB, GNAZ, GNG10, GNG2, GNLY, GOLIM4, GOSR2, GP1BA, GP1BB, GP9, GPHN, GPLD1, GRK2, GRK6, GTF2F1, GTPBP10, GUSB, GYS1, GZMA, GZMH, GZMK, HABP2, HBM, HBQ1, HBS1L, HBZ, HCLS1, HDDC2, HEATR1, HERC4, HGFAC, HIGD2A, HINT3, HLA-DMA, HLA-DQA1, HLA-DQB1, HLA-DRB4, HM13, HMGB3, HMOX2, HNRNPLL, HOOK1, HOOK3, HRG, HSCB, HSPA13, HSPB6, HVCN1, IDE, IDS, IFI35, IFIT1, IFIT2, IFIT5, IGF2, IGFALS, IGFBP1, IGFBP2, IGFBP3, IGFBP4, IK, IKZF1, IL16, IMPA1, IMPDH1, IMPDH2, INPP5D, INSR, INTS13, INTS7, IPO9, IRAK3, IRF5, ISG15, ISG20, ISYNA1, ITGA2B, ITGAL, ITGAM, ITGAX, ITGB3, ITIH3, ITPA, ITPRIP, IWS1, JPT1, JUN, JUNB, KCNAB2, KDM1A, KDM2A, KDM3B, KDSR, KIF2A, KLC4, KLKB1, KPNA2, KRR1, KXD1, L1CAM, LAGE3, LAIR1, LAMA1, LARP1, LAS1L, LBP, LBR, LCK, LCP2, LEMD2, LETM1, LGALS2, LGALS9, LHPP, LIG3, LILRA3, LILRA6, LILRB2, LIMD1, LIPA, LMAN2, LOXL2, LPCAT1, LPCAT2, LPGAT1, LPXN, LRG1, LRP1, LRRC25, LRRC40, LRRK2, LSM1, LSP1, LTBP1, LY75, LYAR, LYRM4, MAGT1, MAN1A1, MAN2A1, MAN2B1, MAP1B, MAPK9, MAPKAPK2, MARCHF5, MARCKSL1, MAVS, MBD1, MBD2, MBOAT7, MCAM, MCEMP1, MCM2, MCM4, MED16, MEMO1, METTL3, MFAP1, MFAP4, MGAM, MGAT1, MGMT, MGST1, MIA3, MICAL1, MICOS10, MICU1, MICU2, MID1, MIDEAS, MINK1, MIPEP, MLF2, MLKL, MMAA, MMP25, MMP8, MMP9, MOB3A, MOSPD2, MPEG1, MRC1, MRPL15, MRPL16, MRPL24, MRPL27, MRPL30, MRPL53, MRPL54, MRPL9, MRPS23, MSH2, MT-ATP6, MT-ATP8, MT1F, MTFR1L, MTIF2, MTX3, MX2, MYD88, MYG1, MYO1G, MYO5A, MYO9B, MZB1, NAE1, NARS2, NASP, NAT14, NBEAL2, NBN, NCF2, NCF4, NCKAP1L, NCOR1, NCOR2, NCSTN, NDC80, NDUFAF4, NDUFAF7, NDUFB11, NEBL, NECAP2, NECTIN2, NELFA, NELFE, NEXN, NFATC2, NFKB1, NFKB2, NHLRC3, NIBAN1, NIF3L1, NIP7, NLRC4, NLRX1, NMI, NOC2L, NOC3L, NOL3, NOL9, NOP2, NOVA2, NPL, NPNT, NR3C1, NRF1, NRIP2, NSDHL, NSUN2, NT5C2, NT5DC3, NT5E, NUB1, NUBP1, NUDT2, NUDT6, NUP107, NUP210, NUP43, NUP85, OAS3, ODF2, OGA, OGFR, OIT3, OLFM4, OLR1, OS9, OTULINL, P3H1, P3H2, P4HA1, P4HA2, PADI2, PADI4, PALM3, PALS1, PARP14, PARS2, PARVG, PAX8, PBRM1, PBXIP1, PCM1, PCOLCE, PCYOX1L, PDCD11, PDE12, PDK1, PDK4, PDLIM2, PDSS2, PDZD11, PDZK1IP1, PES1, PEX14, PF4, PF4V1, PFDN5, PFDN6, PFKFB2, PGLYRP1, PGLYRP2, PGM2L1, PGM3, PGP, PHF3, PHF6, PHLDB2, PI4K2A, PIGS, PIGT, PIK3AP1, PIK3C3, PIK3CD, PIK3R1, PIP4P2, PITHD1, PITPNB, PKN1, PLAA, PLAUR, PLCB1, PLCB2, PLD3, PLD4, PLEK, PLEKHO2, PLOD1, PLOD2, PLPP3, PLSCR1, PLTP, PLVAP, PLXNC1, PMF1, PNKD, POGLUT1, POGLUT2, POGZ, POLDIP3, POLR2G, PON1, PPBP, PPCS, PPIL1, PPIL3, PPM1A, PPM1B, PPME1, PPP1R10, PPP1R13L, PPP1R18, PPP1R8, PPP1R9A, PPP1R9B, PPP2R5A, PPP4C, PPP6R3, PPTC7, PRAM1, PREB, PREX1, PRF1, PRG2, PRG3, PRKD2, PROC, PRORP, PROS1, PROZ, PRPF3, PRPF38B, PRPSAP1, PRRC2C, PRSS57, PRTN3, PSMB5, PSMB9, PSMG1, PSTPIP1, PSTPIP2, PTGDS, PTGR2, PTGS1, PTK2B, PTPMT1, PTPN6, PTPN7, PTPRC, PTPRCAP, PTPRE, PTPRJ, PTX3, PUS1, PVALB, PYHIN1, PYURF, QNG1, QPCT, QRSL1, QSOX1, RAB24, RAB27A, RAB27B, RAB29, RAB31, RAB32, RAB3GAP1, RAB3GAP2, RAB44, RAB4B, RAB9A, RANBP3, RAP1GAP2, RAP2C, RAPH1, RASAL3, RASGRP4, RASSF2, RBBP5, RBM26, RBM27, RBM28, RBP1, RCN3, RCSD1, RELA, REN, RER1, RETN, RETREG3, RETSAT, RFC1, RFC3, RFESD, RFTN1, RGS10, RGS14, RGS19, RHAG, RIN3, RING1, RIPOR2, RMDN2, RMND1, RNASE1, RNASE2, RNASE3, RNASE4, RNF114, RNF123, RNMT, RP2, RPIA, RPL13A, RPL27, RPS6KA1, RTF1, RUFY1, S100P, SAA4, SAP30BP, SART1, SCAMP1, SCGN, SCO1, SCYL2, SDHC, SEC11A, SEC24B, SEC24D, SEC61A1, SEC63, SEL1L, SELENOH, SELENOM, SELENOP, SELP, SEPTIN4, SEPTIN5, SERPINA10, SERPINA3, SERPINA6, SERPINB10, SETD7, SGPL1, SGTA, SH3BP1, SH3KBP1, SIPA1, SKAP2, SKIC2, SLC12A3, SLC16A1, SLC16A3, SLC1A5, SLC22A2, SLC22A8, SLC25A20, SLC2A1, SLC33A1, SLC35A4, SLC43A2, SLC7A8, SLC9A9, SLCO2A1, SLK, SMAP2, SMARCD1, SMCHD1, SMIM24, SMPD4, SMPDL3A, SMTN, SNAP23, SNAP29, SNX17, SOAT1, SOD3, SORL1, SP1, SP3, SPAG9, SPARCL1, SPATA20, SPCS2, SPCS3, SPECC1L, SPG21, SPG7, SPI1, SPINK1, SPN, SPP1, SPP2, SRGN, SRPRA, SRR, STAB1, STAMBP, STAT2, STAT5A, STBD1, STIM1, STING1, STK10, STK3, STK38, STK4, STT3A, STT3B, STUB1, STX11, STX4, SUGP1, SULT1B1, SUMF1, SUN1, SYAP1, SYK, SYNE3, SYNGR2, TAF6, TANGO2, TAOK3, TAP2, TAPBP, TBC1D10C, TBC1D13, TBC1D15, TBC1D5, TBL2, TBXAS1, TCEA3, TCIRG1, TCN1, TECR, TGFB1, TGFBI, TGOLN2, THBS1, THEM4, THEM6, THEMIS2, TIMM8B, TINAG, TINAGL1, TIPE2, TLR2, TLR3, TLR7, TLR8, TMEM109, TMEM205, TMEM43, TMF1, TMT1B, TMX1, TMX3, TNFAIP8, TNPO3, TOMM20, TOMM6, TOR1B, TPPP3, TRAF3IP3, TRAPPC2L, TREML1, TRIM21, TRIP12, TRMT61B, TRPM6, TSC22D4, TSPAN14, TSPAN9, TSPO, TTC1, TTLL12, UBA3, UBA5, UBA7, UBAC1, UBE2K, UBE2O, UFC1, UNC13D, UNC93B1, URM1, USP15, UTP15, UTP4, VAMP5, VAMP7, VAMP8, VAV1, VCAN, VCPIP1, VEZF1, VMP1, VNN2, VPS11, VPS18, VPS26C, VPS39, VPS41, VPS52, VRK1, VSIR, WAS, WASHC3, WASL, WDFY4, WDR12, WDR13, WDR26, WDR36, WRNIP1, WTAP, XAB2, XPC, YKT6, YTHDF2, ZAP70, ZBTB20, ZC3H4, ZC3H6, ZCCHC8, ZFPL1, ZFYVE26, ZKSCAN8, ZMPSTE24, ZMYND11, ZMYND8, ZNF22
